Paper: PMC12134177
Source: Rummagene, which extracts columns of genes from supplementary tables. Genes are given as human symbols even where the study used another organism, and not in the table's order.

Column: 41467_2025_60314_MOESM1_ESM.pdf-20-Unnamed_0
Genes (15): KLF12 KLF17 MYC NR5A2 OOEP PRMT6 SALL4 SMAD7 SOX2 SUV39H1 TBX3 TFAP2C TFCP2L1 TRIM8 USP21

Column: 41467_2025_60314_MOESM1_ESM.pdf-22-Unnamed_0
Genes (27): BMI1 CCNE1 DPPA2 DPPA4 DPPA5 ERAS ESRRB ESRRG GBX2 GFI1 KAT2B KDM4C KDM4D KHDC1 KLF12 KLF17 KLF2 KLF4 KLF5 MYC NANOG NR0B1 NR5A2 OOEP PRMT6 SALL4 SMAD7

Column: 41467_2025_60314_MOESM1_ESM.pdf-53-Unnamed_0
Genes (8): SOX2 SUV39H1 TBP TBX3 TFAP2C TFCP2L1 TRIM8 USP21
